Source: Rummagene, which extracts columns of genes from supplementary tables. Genes are given as human symbols even where the study used another organism, and not in the table's order.

Genes (6): IFIH1, IGF2BP1, EIF2AK2, MAVS, RIGI, CTRL
Column: ppat.1012452.s009.docx-0-siRNA

Paper: PMC12011305
